Paper: PMC3333873
Gene lists read by software from the paper's tables and supplementary files (Rummagene). Names were converted to human gene symbols, whatever the organism studied; row order is not kept.

Column: supp_gkr1219_nar-02591-h-2011-File004.xls-Table_S4-Unnamed_1
Caption: Supplementary Data
Genes (99): RAB43, RAB3B, NBL1, SLC52A2, PRKCD, STK3, ACOT11, TWF2, MTHFD2, DNAJB6, AP2S1, GALT, SLC27A3, SLC6A3, SAMD5, CTSH, NXN, MAFA, RSPH1, PPM1M, ESYT2, SNX25, ITPK1, TSEN34, TCEA2, IQGAP2, THOC1, ZNF618, ANKRD9, STEAP3, DUSP2, PLEKHS1, BCAR1, TPCN2, CAPN1, TCF25, NINL, PRKAB1, TMEM63A, ADAM15, SLC9A6, BAIAP2, RAB35, OSR2, SCNN1A, IL11RA, SNTB2, KLK4, SLC61A1, TGFBR3, SLC49A3, ALAS1, COL20A1, SLC37A1, CDH1, NHERF1, ALDH2, TPPP, EHF, PTK2, TNFRSF1A, THRSP, AGXT, DGAT1, LIMA1, S1PR3, MPPE1, SHB, SPSB2, INPP5A, TMEM205, KITLG, PLAC8, TLE3, CHST12, CYP2R1, ARSD, C1orf115, IQCK, GSTA4, TMC4, SLC37A3, LPCAT3, STYXL1, PARP12, LIMS2, ZDHHC11, KLK2, SYVN1, ZMYND15, HELZ2, MAP1LC3B, ZNF627, RASSF5, CLDN3, MARCHF2, SH3BP4, UQCC1, MBOAT7
